Paper: PMC9259740
Gene lists read by software from the paper's tables and supplementary files (Rummagene). Names were converted to human gene symbols, whatever the organism studied; row order is not kept.

Column: 41398_2022_Article_2032.nxml--Gene
Caption: analysis identified twenty DMRs associated with treatment response and eleven with early improvement, Table **2**  Differentially methylated regions associated with response after four weeks of treatmentSORBS2TNXBRABGAP1LLOC101927752;CLN8CYP2C18UBE2E2-AS1;UBE2E2LMNTD1MOV10L1LINC00696NTNG1COL7A1MYO7BAMT;NICN1COX4I2PPT2;LOC100507547C17orf98
Genes (11): COL7A1, COX4I2, CYP2C18, LMNTD1, MOV10L1, MYO7B, NTNG1, RABGAP1L, SORBS2, SPMAP1, TNXB

Column: 41398_2022_2032_MOESM1_ESM.xlsx-S3-Unnamed_7
Caption: for the 100 DMPs showing the strongest association can be found in Supplementary Table **S1**  Supplementary Material
Genes (8): CCDC17, COL18A1, GDF2, NUDT12, PTH2R, RABGAP1L, SORBS2, STOX2
